Paper: PMC6429110
Gene lists read by software from the paper's tables and supplementary files (Rummagene). Names were converted to human gene symbols, whatever the organism studied; row order is not kept.

Column: ijms-20-01023.nxml--Target
Caption: clear difference among the consensus level values that was achieved by the different targets (**Table 3**)  The consensus docking (score) results of the 60 targets. The consensus level represents the number of docking procedures that are able to rank the proper target of each ligand into the top 10% of the considered targets. For each target, the consensus level is the median of the single consensus values calculated for its 10 corresponding ligandsACHEALR2AMPCARCDK2COX1COX2DHFREGFRER_agoER_antFGFR1FXAGARTGPBGRHIVPRHIVRTHMGAHSP90INHAMRP38 MAPPARPPNPPPARGPRRXRSAHH
Genes (17): ACHE AHCY AKR1B1 AR CDK2 DHFR EGFR F10 FGFR1 GART GYPB INHA MT-CO1 MT-CO2 NR3C2 PNP PPARG
